Paper: PMC5021938 (part 1 of 2)
Gene lists read by software from the paper's tables and supplementary files (Rummagene). Names were converted to human gene symbols, whatever the organism studied; row order is not kept.

Column: srep32611-s1.xlsx-SI03_CHIPSEQ_Genelist-657_genes
Caption: Supplementary Tables 1-7
Genes (627): AADAT, ACADL, ACP1, ACSL3, ADARB1, ADAT2, ADGRL1, ADPGK, ADRA2A, AGPAT5, AKAP1, AKAP12, ALDH1B1, ALDH1L2, ALDH3A2, ALG10, ALG5, ALG6, ALKBH2, AMIGO3, ANGPTL3, ANKRD30B, API5, APRT, AR, ARHGAP5, ARK2N, ARL5B, ASAP1, ASIC1, ASNS, ASRGL1, ATAD2, ATF7IP2, ATL3, ATP1A1, ATP1A3, ATP5MC1, ATP6V1A, AVPR1A, B3GALNT2, BAG2, BCAT1, BEST1, BHLHA15, BLM, BMPR1B, BORA, C1orf21, C1orf74, C3orf80, C4orf46, CA13, CAD, CALU, CAPN5, CASP3, CCDC138, CCDC15, CCDC18, CCDC90B, CCKBR, CCNP, CD320, CD44, CD47, CD83, CDC6, CDCA7, CDIN1, CDK10, CDK5RAP3, CEBPG, CENPM, CENPN, CHAC1, CHAC2, CHAF1B, CHD1L, CHEK1, CHML, CHRNA2, CKB, CLGN, CLIP2, CLN6, CMC2, CNN3, CNOT6L, CNTRL, COLEC12, COPS8, COQ8B, CPSF2, CRISPLD1, CROT, CSTF2, CSTF2T, CTDSPL2, CTH, CTNNAL1, CTSL, CUL5, CXCL13, CYP2C8, CYRIA, DAB1, DCAKD, DCPH1, DCUN1D5, DCXR, DDIT3, DDX18, DDX55, DEFB132, DENND4A, DERL3, DGKG, DHCR24, DHCR7, DHRS11, DHRS13, DHRS2, DHX35, DLG2, DLX2, DMC1, DNAAF5, DNAJC1, DNMT1, DOCK8, DPYSL3, DR1, DSN1, DUSP10, DYM, EEF2K, EFEMP1, EFNA5, EIF3J, ELK4, ELOVL5, ELSPBP1, ENDOG, EOGT, EPHX2, EPHX4, EPOP, ERCC6L, ERG28, ERI1, ERVMER34-1, ESYT2, EXO1, EXOSC2, EXOSC8, F3, FADS3, FAM135A, FAM91A1, FAR1, FARSB, FBXO28, FDFT1, FIRRM, FKBP5, FOXRED2, FPGS, FTH1, FUCA2, FZD1, GCNT1, GDI2, GEMIN4, GGNBP2, GHR, GINS2, GINS3, GJA1, GLRX3, GLYATL2, GNB4, GNG12, GNLY, GOLM1, GPD2, GPI, GPR137B, GPR183, GPR37, GPT2, GPX8, GRAMD1C, GRIN3A, GRPEL2, GTF2A1, GTPBP3, GTPBP4, HACD2, HDDC2, HDGFL3, HEG1, HELLS, HERC5, HERPUD1, HHLA2, HIF1AN, HK2, HLX, HMGCR, HMGCS1, HNRNPAB, HNRNPD, HPDL, HSD17B7, HSD3B7, HSPA2, HTRA1, IFI44L, IFNAR1, IFNGR1, IFT57, IGF1, IGF1R, IGFBP2, IL17RB, IL6ST, ILF3, INIP, INPP4B, INTS13, IRGM, IRX3, ISOC2, ITPRID2, ITPRIPL2, JPH1, KAT2A, KBTBD8, KCNMA1, KCNQ5, KCTD6, KIF15, KLF15, KLHL8, KLK2, KLK3, KRT19, LAT2, LGI2, LIN52, LMNB1, LPAR3, LPL, LRATD2, LRP12, LRP8, LRRC40, LRRC59, LRRC8B, LRRCC1, LYRM7, MAFB, MAGEA1, MAGT1, MAK, MAOA, MAP2K6, MARS2, MARVELD2, MBOAT2, MCM3, MCMDC2, MCUR1, MECR, MEIOB, MEIOC, MELK, MEP1A, MEST, MFF, MID1IP1, MMAB, MOCOS, MRPL4, MRPL42, MRPS18B, MRPS23, MRPS25, MRPS28, MSH6, MTARC1, MTHFD1, MTMR1, MTMR6, MTTP, MYBBP1A, MYC, MYO10, MYO1A, NAA38, NAALADL2, NCAPD3, NCAPG, NDC1, NEDD4L, NEIL3, NELFCD, NETO2, NFIB, NFIC, NIBAN1, NID1, NKX3-1, NLGN1, NLK, NOL12, NOL8, NOLC1, NOP2, NOP56, NPHS2, NPPC, NPR3, NR2F2, NRBP2, NSMCE1, NT5DC3, NTAN1, NTAQ1, NUFIP1, NUP93, NUS1, NXPE3, OLA1, OR2L3, ORC6, OSGEP, OSGIN2, OST4, OTUD1, OTUD6B, OTULINL, OXNAD1, PABIR1, PAQR5, PARM1, PAXX, PC, PCMTD2, PCYOX1L, PDIA4, PDIA5, PDK1, PDK3, PDK4, PDSS1, PER1, PEX3, PFKL, PGC, PHF19, PHLDB2, PI4K2A, PIBF1, PIGM, PIGV, PINX1, PKN1, PLA2G3, PLA2G4F, PLEK2, PLEKHG1, PMEPA1, PMVK, PNO1, PNP, PNPT1, POGLUT1, POLA2, POLD2, POLR1B, POP1, POT1, POU6F1, PPARGC1B, PPAT, PPFIA3, PPIA, PPIF, PPP1R3E, PPTC7, PREX2, PRIM1, PRIM2, PRKAR2B, PRPF19, PRPS2, PRR15L, PRRG4, PTCH1, PTGER4, PTK2B, PTMS, PTP4A1, PTPRZ1, PUS1, PUS7, PUS7L, PYCR1, PYCR2, RAB14, RAB29, RAD51, RAD54B, RADX, RARB, RASSF3, RBBP8, RCC1, RECQL, RFC2, RFC3, RFT1, RGS2, RGS4, RHBDD1, RHBDF2, RHOF, RHOU, RIOK1, RNF39, RNGTT, RPA3, RPF2, RPIA, RPL29, RPP30, RPP40, RPSA2, RRBP1, RRP15, RRP9, RSU1, RTN4IP1, RXYLT1, SCFD2, SCML1, SDHAF3, SEH1L, SEL1L, SELENOT, SEPTIN3, SESN3, SFR1, SFXN2, SIRT5, SKA1, SLAIN1, SLC10A4, SLC15A2, SLC16A6, SLC17A5, SLC18B1, SLC1A1, SLC1A3, SLC1A4, SLC1A5, SLC23A2, SLC25A10, SLC25A30, SLC25A33, SLC25A37, SLC26A3, SLC29A1, SLC29A2, SLC35B4, SLC35D4, SLC38A4, SLC39A10, SLC39A14, SLC3A2, SLC41A1, SLC44A4, SLC44A5, SLC45A3, SLC4A4, SLC5A3, SLC68A1, SLC71A2, SLC7A11, SLCO2A1, SLF1, SLFN11, SMC1B, SMC6, SMG8, SNUPN, SOD2, SORBS2, SPATA13, SPCS3, SPIC, SPOCK1, SQLE, SREBF2, SSR1, ST8SIA6, STC2, STEAP1, STEAP3, STIL, STK39, STYK1, SV2A, SYBU, SYT4, TAF1A, TAF4B, TBC1D32, TBC1D8, TCOF1, TDRD9, TENT5C, TERF2IP, TFB1M, THAP5, THAP9, THBS1, TIMCC, TIMM13, TIMM44, TLL2, TLR3, TM7SF3, TMED2, TMED6, TMEM14A, TMEM161A, TMEM171, TMEM181, TMEM209, TMEM243, TMEM267, TMEM39A, TMEM50B, TMEM52, TMEM88, TMX4, TNFSF4, TNPO1, TNS3, TOM1L1, TP53, TRAF5, TRIM26, TRIM35, TRIM47, TRIM59, TRIM8, TRIP13, TRPC3, TSACC, TSEN15, TSKU, TSLIG3B, TSPO, TTC33, TTLL12, TTPA, TUB, TUBE1, TWSG1, TXNDC16, UBXN2B, UCHL5, UGT8, UQCC2, USP28, USP43, UTP23, UTP4, VARS2, VCL, VDR, VIPR1, WDR62, WDR74, WNT10B, WSB2, WWC1, XKR6, XPO1, XPR1, YAE1, YDJC, YTHDC2, ZBTB10, ZBTB16, ZDHHC23, ZFP36L1, ZFP36L2, ZMIZ1, ZNF165, ZNF233, ZNF256, ZNF257, ZNF266, ZNF268, ZNF283, ZNF420, ZNF451, ZNF501, ZNF527, ZNF559, ZNF566, ZNF582, ZNF589, ZNF592, ZNF639, ZNF667, ZNF678, ZNF724, ZNF729, ZNF778, ZNF829, ZNF883

Column: srep32611-s1.xlsx-SI03_CHIPSEQ_Genelist-685_genes
Caption: Supplementary Tables 1-7
Genes (649): A2M, ABCA1, ABL2, ABTB1, ACBD5, ACER2, ACP3, ACTL6B, ADAMTS1, ADCY9, ADGRG6, AFF1, AGBL3, AGO2, AHI1, AK3, AK8, AKAP9, AKTIP, ALB, ALDH1A1, AMIGO2, ANKRD22, ANKRD29, ANKRD46, ANKRD50, ANKRD52, ANO4, ANO6, ANTXR1, APP, APPL2, AREG, ARHGAP29, ARHGAP32, ARHGAP35, ARHGAP42, ARHGEF3, ARID3B, ARMH3, ARRDC3, ARSJ, ASXL3, ATG14, ATOSA, ATOSB, ATP12A, ATP1A2, ATP1B1, ATP2B1, ATXN7L3B, BASP1, BBS1, BCAS3, BCL9, BCO2, BHLHA9, BICC1, BICD2, BLTP1, BMAL1, BMP2, BMX, BNIP3L, BPGM, BRINP3, BTG2, BTG3, BTRC, C12orf75, C1orf116, CA8, CADM2, CALCOCO1, CALML4, CAPRIN2, CARMIL1, CARTPT, CASD1, CASZ1, CBLB, CBLN2, CCDC117, CCDC136, CCDC146, CCDC30, CCDC34, CCN1, CCNG1, CCNG2, CCSAP, CD24, CD59, CDADC1, CDC14C, CDC37L1, CDH10, CDH12, CDH2, CDH7, CDKN1B, CDS1, CELA3B, CELF3, CELF5, CEMIP2, CEP89, CFAP144, CFAP251, CFAP263, CFAP300, CFAP43, CGN, CHD2, CHRM2, CLDN1, CLEC18B, CLK4, CLSTN3, CNEP1R1, CNNM2, CNTNAP5, COCH, COL5A2, COMMD1, CP, CPEB2, CPM, CPNE8, CRACD, CREBBP, CREBL2, CRTAP, CSRNP3, CTDSP2, CTIF, CTNND2, CTTNBP2NL, CWF19L2, CXADR, CYP4F3, CYSTM1, DDIT4L, DENND11, DENND1B, DHRS3, DICER1, DIP2B, DLX5, DMRT3, DMTN, DNAAF11, DNAI4, DNALI1, DNMT3A, DOK6, DPP4, DRC9, DSC2, DSP, DUSP16, DUSP18, DUSP6, DUSP8, DYNLT3, EBF2, EDA2R, EDIL3, EDN1, EFCAB14, EFCAB6, EFNB2, EGFL8, ENTPD4, EPHA2, EPHA6, EPHA7, ERBB4, ERBIN, ERO1A, ERP27, ESRP1, ETV1, EVC2, EXOC2, FAM149B1, FAM174A, FAM219A, FAM219B, FAM47E, FBXL20, FBXO32, FBXO8, FHIP2A, FLRT3, FNDC3A, FNDC3B, FNIP1, FOXA1, FOXP1, FRAT2, FREM2, FRY, FSTL1, FTO, FURIN, GAB1, GABARAPL2, GABRA1, GABRA6, GABRB2, GABRQ, GAL3ST2, GALNT10, GALNT3, GAPVD1, GARRE1, GATA3, GATAD2B, GC, GCC2, GCG, GCNT4, GDAP1, GIT2, GLG1, GLI3, GNS, GOLGA7, GPC4, GPR26, GPR63, GPR85, GPRC5A, GRB14, GRIK2, GRM8, GSN, GSTA4, GSTCD, GTF2E2, GZMM, H2BC21, HABP2, HBP1, HCN1, HECTD2, HHATL, HIBADH, HIPK2, HLA-DMB, HLA-DRA, HMGCS2, HOXA1, HOXA13, HOXB3, HSD17B11, HYCC2, ID1, IER5, IFNGR2, IFT52, IFT80, IFT81, IFT88, IGF2BP1, IGLL5, INO80D, INTU, IQCE, IQCK, IQGAP1, IRAK1BP1, ITGA5, ITLN1, ITM2C, JAKMIP2, KAT2B, KCNE3, KCNJ3, KDM5B, KDM6B, KDM7A, KIAA0513, KIAA0825, KIDINS220, KIF13B, KIF16B, KIF3B, KIFC3, KMT2E, KRT33B, KRTAP5-6, LAMA3, LAMB1, LATS2, LCOR, LCORL, LEF1, LGR4, LHX9, LIMA1, LIPH, LMLN, LMTK2, LRATD1, LRFN5, LRP10, LRRC31, LRRC43, LRRC57, LRRIQ1, LRRN1, LRRTM1, LTBP1, LUZP2, LXN, LZTFL1, MACIR, MAP3K1, MAP4K4, MAP7, MAPK13, MARCHF8, MAT2B, MDGA1, ME2, MET, MFAP3, MFSD6L, MGAT4C, MICA, MICB, MIGA1, MINDY2, MKLN1, MKNK2, MLLT3, MME, MMP16, MOB1B, MOB3B, MOB3C, MROH2A, MRTFB, MTCL3, MTF2, MTMR10, MTMR9, MTSS1, MVB12B, MXRA7, MYL9, MYO1B, MYO6, MYOF, N4BP2L1, NAP1L3, NAPEPLD, NCAM2, NCK2, NCOA1, NCOA2, NCOA3, NECTIN3, NEK10, NEU1, NFKBIZ, NIN, NIPA1, NPNT, NPTN, NR3C1, NR4A2, NTN4, NTNG1, NTS, OCIAD2, OCLN, ODAD4, OR2J2, ORAI2, ORAI3, OSCP1, OTX1, P3H2, PABPC4L, PARP8, PATJ, PBX1, PBX2, PBXIP1, PCDH10, PCDH11X, PCDH11Y, PCED1B, PCGF3, PCMTD1, PCNX1, PCTP, PDE1A, PDE6A, PDE7B, PDLIM5, PHC3, PHIP, PHLDA3, PIK3CB, PLBD2, PLCL1, PLEKHF1, PLEKHH1, PLEKHM3, PLK2, PLXDC2, PNRC1, PON2, POU3F2, PPA2, PPFIA2, PPM1E, PPP1R12A, PPP1R3B, PPP2CB, PPP2R2A, PPP2R5A, PRAC1, PRKD1, PRKG2, PRSS23, PRSS8, PSMB9, PTCHD4, PTPN12, PTPN13, PTPN14, PTPRK, PTPRR, RAB19, RAB27B, RAB30, RAB40B, RAB8B, RAB9A, RABGAP1, RAI14, RALGAPA2, RALYL, RAMP1, RAP2C, RAPGEF2, RASSF9, RAVER2, RB1CC1, RBFOX2, RBM11, RCAN3, RCBTB2, REEP3, REG4, REV3L, RFTN1, RHOBTB1, RHOD, RHPN2, RICTOR, RIMS1, RIPOR2, RIT1, RLN1, RLN2, RNF130, RNF19A, ROBO1, ROCK1, RORB, RPRM, RPS6KC1, RSPH1, RSPO3, RSPRY1, RUNDC3B, S100A10, SACK1B, SATB1, SATB2, SAXO1, SCAPER, SCG3, SDC2, SECISBP2L, SEMA3C, SEMA3D, SEMA6A, SEMA6D, SERAC1, SERINC5, SERPINB2, SERPINH1, SERTAD1, SERTAD3, SESN1, SGMS2, SGTB, SH3RF1, SHC2, SHOC2, SI, SIM2, SKI, SKIL, SLC12A4, SLC16A4, SLC16A7, SLC17A4, SLC22A23, SLC25A13, SLC26A11, SLC2A12, SLC30A1, SLC35D1, SLC37A1, SLC40A1, SLC49A4, SLC9A7, SLCO5A1, SLITRK3, SLITRK6, SMCO3, SMPD1, SNAPC3, SNCA, SNX16, SOAT1, SOS2, SPAG9, SPATA17, SPATA18, SPATA2, SPATA6, SPINK1, SPOCK2, SPOCK3, SPRING1, SPTAN1, SPTLC3, ST3GAL1, ST7, ST8SIA1, STK38L, STOM, STXBP5L, SYP, SYTL2, SYTL5, TAL2, TANC1, TBC1D9, TCAIM, TCIM, TCP11L2, TCTN2, TDRD7, TEAD1, TEAD3, TESK2, TET2, TET3, TEX9, TJP2, TLE3, TLK2, TMC1, TMC7, TMED8, TMEM140, TMEM196, TMEM245, TMEM38B, TMEM45A, TMEM45B, TMEM47, TMEM67, TMOD2, TNFRSF21, TNFSF15, TNRC6A, TOX3, TP53INP1, TP53INP2, TP73, TRAF3IP2, TRHDE, TRIB1, TRIP10, TRPS1, TSC1, TSC22D2, TSLP, TSPAN3, TTBK2, TUFT1, TWIST1, UBE4B, UBL3, UBR1, UBXN11, UBXN6, UGT2B10, UHMK1, UNC5C, USP25, USP32, USP47, USP53, USP54, UTRN, VAMP3, VIL1, VPS33A, WASHC4, WASL, WDFY1, WDFY3, WDR44, WDR91, WSB1, WWP1, XRN1, YAP1, YIPF5, YPEL2, ZBBX, ZBED6, ZBTB20, ZBTB47, ZC2HC1A, ZFAND5, ZG16B, ZMAT3, ZNF217, ZNF385A, ZNF396, ZNF532, ZNF608, ZNF680, ZNF827, ZPLD1, ZSWIM4

Column: srep32611-s1.xlsx-SI03_CHIPSEQ_Genelist-582_genes
Caption: Supplementary Tables 1-7
Genes (554): AADAT, ABHD3, ACADL, ACOT2, ACSL3, ADARB1, ADAT2, ADGRL1, ADM2, ADPGK, ADRA2A, AGPAT5, AKAP1, AKAP12, AKIRIN1, ALDH1B1, ALDH1L2, ALDH3A2, ALG10, ALG6, AMIGO3, ANGPTL3, AR, ARHGAP5, ARK2N, ARL5B, ARSG, ASAP1, ASIC1, ASNS, ASRGL1, ATAD2, ATF7IP2, ATP1A1, ATP1A3, ATP5MC1, AVPR1A, B3GALNT2, BCAT1, BEST1, BHLHA15, BLM, BMPR1B, BOP1, BORA, C10orf143, C1orf21, C3orf80, C5orf34, CA13, CA3, CCDC15, CCDC90B, CCKBR, CD44, CD47, CD83, CDC23, CDC45, CDCA7, CDCA8, CDIN1, CEBPG, CENPN, CEP57L1, CETN3, CFAP97, CHAC2, CHAF1B, CHD1L, CHEK1, CHML, CHRNA2, CHRNA5, CITED4, CKB, CLGN, CLIP2, CNN3, CNTRL, COPS8, CRELD2, CRISPLD1, CROT, CSRNP1, CSTF2T, CTDSPL2, CTH, CTSL, CUL5, CXCL13, CYB5A, CYP2C8, CYRIA, DAB1, DCAKD, DCXR, DDIT4, DDX18, DDX55, DEFB132, DERL3, DGKG, DHCR24, DHCR7, DHODH, DHRS2, DHX35, DIMT1, DLG2, DLX2, DMC1, DNAJC1, DNMT1, DOCK8, DPYSL3, DSN1, DUSP10, E2F5, EEF2K, EFNA5, ELK4, ELOVL5, ENDOG, EPHX2, ERG28, ERI1, ERMARD, ERVMER34-1, ESYT2, EXO1, EXOSC2, F3, FAM91A1, FANCD2, FAR1, FARSB, FBXO28, FDFT1, FIRRM, FKBP5, FOXRED2, FPGS, FTH1, FUCA2, FUNDC1, FZD1, GALM, GCNT1, GDI2, GEMIN4, GEMIN6, GINS2, GINS3, GJA1, GLIPR2, GLRX3, GLYATL2, GNAI3, GNB4, GNLY, GOLM1, GPD2, GPI, GPR137B, GPR37, GPT2, GRAMD1C, GRIN3A, GRPEL2, GTF2A1, GTPBP3, H2AC21, H2BC15, H3C12, H4C4, HACD2, HAPLN3, HAUS6, HDDC2, HDGFL3, HEG1, HELLS, HERC5, HES7, HEXB, HHLA2, HIF1AN, HK2, HLX, HMGCR, HMGCS1, HNRNPAB, HNRNPD, HPDL, HSD17B10, HSD17B7, HSD3B7, HTRA1, IFNA5, IFNGR1, IFT57, IGF1, IGF1R, IGFBP2, IL13RA2, ILF3, INIP, INPP4B, IRGM, IRX3, ISOC2, JPH1, JPT1, KATNAL2, KBTBD8, KCNMA1, KCNQ5, KCTD6, KLF15, KLHL8, KRT19, LAMP3, LGI2, LMNB1, LPAR3, LPL, LRATD2, LRP12, LRRC40, LRRC59, LRRC8B, LRRCC1, LSS, MAFB, MAGEA1, MAGOHB, MAGT1, MAOA, MAP2K6, MARS2, MARVELD2, MBOAT2, MCM2, MCM3, MCM4, MCMDC2, MCUB, MCUR1, MECR, MEIOC, MELK, MEP1A, METTL21A, MFF, MID1IP1, MIX23, MMAB, MOCOS, MRPL17, MRPL4, MRPL42, MRPS23, MRPS25, MRPS28, MSH6, MTERF3, MTHFD1, MTIF2, MTMR1, MTMR6, MXRA8, MYBL1, MYC, MYO10, MYO1A, NAALADL2, NCAPD3, NCAPG, NDC1, NEDD4L, NEIL3, NELFCD, NETO2, NFIB, NFIC, NIBAN1, NID1, NIF3L1, NKX3-1, NLGN1, NLK, NOL8, NOLC1, NOP16, NPHS2, NPR3, NR2F2, NT5DC3, NTAQ1, NUP93, NXPE3, OLA1, OR5F1, ORC1, OSGIN2, OST4, OTUD1, OTULINL, PABIR1, PAIP2B, PAQR5, PARM1, PC, PCGF6, PCMTD2, PCYOX1L, PDIA4, PDIA5, PDK3, PDK4, PDSS1, PER1, PEX3, PGC, PGGT1B, PHF19, PHLDB2, PIGM, PIGV, PIH1D1, PINX1, PLA1A, PLA2G3, PLEK2, PLEKHG1, PMEPA1, PMVK, PNP, PNPO, PNPT1, POLA1, POLR1B, POP1, POT1, POU6F1, PPARGC1B, PPAT, PPIA, PPIF, PPTC7, PREX2, PRIM1, PRIM2, PRKAR2B, PSMC2, PSPH, PTCH1, PTGER4, PTK2B, PTP4A1, PTPRZ1, PUS7, PUS7L, PYCR2, RAB14, RAB29, RAD51, RAD54B, RARB, RASSF3, RBBP8, RCC1, RFC3, RFT1, RGS2, RGS4, RHBDD1, RHBDF2, RHOF, RHOU, RIOK1, RNGTT, RPA3, RPIA, RPL29, RPP40, RPSA2, RRBP1, RRP15, RSU1, RTN4IP1, RXYLT1, SARM1, SCFD2, SCML1, SDF2L1, SDHAF3, SEH1L, SEL1L, SELENOT, SESN3, SFR1, SHMT2, SKA1, SLC10A4, SLC17A5, SLC1A1, SLC1A3, SLC1A5, SLC23A2, SLC25A30, SLC25A33, SLC25A37, SLC26A3, SLC29A1, SLC29A2, SLC35B4, SLC35D4, SLC38A4, SLC39A10, SLC39A14, SLC3A2, SLC41A1, SLC44A5, SLC45A3, SLC47A1, SLC4A4, SLC5A3, SLC68A1, SLC71A2, SLC7A11, SLC7A5, SLCO2A1, SLF1, SLFN11, SMAGP, SMC1B, SMC6, SNX32, SOD2, SORBS2, SPATA13, SPCS3, SPIC, SPOCK1, SPOUT1, SQLE, SREBF2, SSR1, ST8SIA6, STC2, STEAP3, STK17B, STK39, STYK1, SV2A, SYBU, SYT4, TAF1A, TAF4B, TBC1D32, TBC1D8, TENT5C, TERF2IP, TFB1M, THAP5, THBS1, TIMCC, TIMM21, TIMM44, TLL2, TM7SF3, TMEM14A, TMEM161A, TMEM181, TMEM209, TMEM243, TMEM39A, TMEM41B, TMEM50B, TMEM52, TMX4, TNFSF4, TNPO1, TNS3, TOE1, TOM1L1, TONSL, TRAF5, TREX1, TRIM47, TRIM8, TRIP13, TRPC3, TSACC, TSEN15, TSKU, TSLIG3B, TTC33, TTLL12, TTPA, TUB, TWSG1, TXNDC16, TXNRD1, TYMS, UBXN2B, UCHL5, UGT8, UNG, UQCC2, USP28, USP43, UTP23, UTP4, VDR, VGF, VIPR1, WDR76, WSB2, WWC1, XKR6, XPR1, YAE1, YDJC, YTHDC2, ZBTB10, ZBTB16, ZFP36L1, ZFP36L2, ZFP69B, ZMIZ1, ZNF165, ZNF257, ZNF268, ZNF280C, ZNF451, ZNF485, ZNF501, ZNF527, ZNF529, ZNF551, ZNF589, ZNF592, ZNF667, ZNF678, ZNF724, ZNF729, ZNF778, ZNF789, ZNF829, ZNF883, ZP3

Column: srep32611-s1.xlsx-SI03_CHIPSEQ_Genelist-585_genes
Caption: Supplementary Tables 1-7
Genes (559): A1CF, A2M, ABCA1, ABL2, ABTB1, ACBD5, ACER2, ACP3, ADCY9, ADGRG6, AFF1, AGBL3, AGO1, AGO2, AHI1, AK3, AK8, AKTIP, ALDH1A1, AMIGO2, AMOTL2, ANKRD42, ANKRD46, ANKRD50, ANO4, ANO6, ANTXR1, APP, APPL2, AREG, ARHGAP29, ARHGAP32, ARHGAP35, ARHGEF3, ARMH3, ARRDC3, ARSJ, ASXL3, ATOSA, ATOSB, ATP12A, ATP1A2, ATP1B1, ATP2B1, ATXN7L3B, BASP1, BCAS3, BCL9, BCO2, BICC1, BICD2, BLTP1, BMAL1, BMP2, BNIP3L, BPGM, BRINP3, BRWD1, BTG2, BTG3, BTRC, C12orf75, C1orf116, CA8, CADM2, CALCOCO1, CAPRIN2, CARMIL1, CARTPT, CASD1, CASZ1, CBLB, CBLN2, CCDC117, CCDC136, CCDC30, CCDC34, CCN1, CCNG1, CCNG2, CCSAP, CD24, CDADC1, CDC14C, CDH10, CDH12, CDH2, CDH7, CDS1, CELA3B, CELF3, CELF5, CEMIP2, CFAP251, CFAP263, CFAP300, CHRM2, CIMIP5, CLDN1, CLIP1, CLK4, CLSTN3, CNEP1R1, CNNM2, CNTNAP5, COCH, COL5A2, COMMD1, CP, CPM, CPNE8, CRACD, CREBBP, CREBL2, CRTAP, CTDSP2, CTIF, CTNND2, CTTNBP2NL, CWF19L2, CXADR, CYP4F3, CYSTM1, DDIT4L, DENND11, DENND1B, DHRS3, DICER1, DIP2B, DLX5, DNAAF11, DNAI7, DNMT3A, DOCK10, DOK6, DPP4, DSP, DUSP16, DUSP6, DZIP1, EBF2, EDA2R, EDIL3, EDN1, EFCAB14, EFCAB6, EFNB2, ELAPOR1, ELF3, ENTPD4, EPHA2, EPHA6, EPHA7, ERBB2, ERBIN, ESRP1, ETV1, EVC2, EXOC2, EXPH5, FAM174A, FAM227A, FAM234B, FAM47E, FBXL20, FBXO32, FHIP2A, FLRT3, FNDC3A, FNDC3B, FNIP1, FOXA1, FOXP1, FREM2, FRY, FSTL1, FTO, FURIN, GAB1, GABARAPL2, GABRA1, GABRA6, GABRB2, GAL3ST2, GALNT10, GALNT3, GAPVD1, GARRE1, GAS2, GATA3, GATAD2B, GC, GCC2, GCNT4, GDF15, GLG1, GLI3, GNS, GOLGA7, GPC4, GPCPD1, GPR26, GPR63, GPR85, GPRC5A, GRIK2, GRM8, GSN, GSTA2, GSTA4, GSTCD, GSTT1, GTF2E2, GZMM, HABP2, HBP1, HCN1, HECTD2, HHATL, HIBADH, HIPK2, HLA-DQB1, HOXA1, HSD17B11, HYCC2, IER5, IFT52, IFT54, IFT81, IFT88, IGF2BP1, IGLL5, INO80D, INTU, IQCE, IQCK, IRAK1BP1, ITGA5, IZUMO2, JAKMIP2, JUN, KAT2B, KCNJ3, KCTD13, KDM6B, KDM7A, KIDINS220, KIF13B, KIF16B, KIF3B, KIFC3, KMT2E, LAMA3, LAMB1, LATS2, LCOR, LCORL, LEF1, LGR4, LHX9, LIMA1, LIPH, LMLN, LMTK2, LRATD1, LRFN5, LRRC43, LRRC57, LRRIQ1, LRRN1, LRRTM1, LTBP1, LUZP2, LYPD3, MAB21L4, MACIR, MAP3K1, MAP4K4, MAP7, MARK4, MAT2B, MDGA1, ME2, MEAF6, MET, MFSD6L, MGAT4C, MICA, MICB, MINDY2, MKLN1, MKNK2, MME, MMP16, MOB1B, MOB3C, MOV10, MRTFB, MTF2, MTMR9, MTSS1, MVB12B, MXRA7, MYL9, MYO1B, MYO6, MYOF, N4BP2L1, NAP1L3, NBR1, NCAM2, NCK2, NCOA1, NCOA2, NCOA3, NECTIN3, NEK10, NEU1, NFKBIZ, NODAL, NPNT, NR3C1, NTN4, NTNG1, NTS, NUDT4B, ODAD4, ORAI2, P3H2, PABPC4L, PARP8, PATJ, PBX1, PBXIP1, PCDH10, PCDH11Y, PCED1B, PCMTD1, PCNX1, PCTP, PDE1A, PDE6A, PDE7B, PDLIM5, PGM2L1, PGPEP1, PHC3, PHIP, PHLDA3, PIK3CB, PLCL1, PLEKHF1, PLEKHH1, PLEKHM3, PLK2, PLXDC2, PNRC1, PON2, POU3F2, PPA2, PPFIA2, PPM1E, PPP1R12A, PPP1R3B, PPP2CB, PPP2R2A, PPP2R5A, PRKD1, PRKG2, PRSS23, PTCHD4, PTPN12, PTPN14, PTPRK, PTPRR, RAB27B, RAB8B, RABGAP1, RAI14, RALGAPA2, RALYL, RAMP1, RAP2C, RAPGEF2, RASSF9, RAVER2, RB1CC1, RBFOX2, RCAN3, REEP3, REG4, REV3L, RFTN1, RHPN2, RICTOR, RIMS1, RIPOR2, RLN1, RNF11, RNF130, RNF19A, ROBO1, ROCK1, RORB, RPRM, RPS6KC1, RSPO3, RSPRY1, RUNDC3B, S100A10, SACK1B, SAMD15, SATB1, SATB2, SAXO1, SCG3, SDC2, SECISBP2L, SEMA3C, SEMA3D, SEMA6A, SEMA6D, SERAC1, SERINC1, SERINC5, SERPINB2, SERPINH1, SESN1, SGMS2, SH3RF1, SHOC2, SI, SIM2, SKI, SKIL, SLC10A7, SLC12A7, SLC16A4, SLC16A7, SLC22A23, SLC25A13, SLC26A11, SLC2A12, SLC30A1, SLC30A4, SLC35D1, SLC35D2, SLC40A1, SLC9A7, SLCO5A1, SLITRK3, SLITRK6, SMIM14, SMPD1, SNAP23, SNX16, SOAT1, SOS2, SPAG9, SPATA17, SPATA18, SPATA2, SPATA6, SPOCK2, SPOCK3, SPRING1, SPTLC3, ST3GAL1, ST6GALNAC6, ST7, ST8SIA1, STAT3, STK26, STK38L, STOM, STXBP5L, SYTL2, TAL2, TANC1, TBC1D9, TCAIM, TCIM, TCP11L2, TDRD7, TEAD1, TET1, TET2, TET3, THRB, TJP2, TLE3, TMC1, TMC7, TMEM140, TMEM196, TMEM245, TMEM38B, TMEM45A, TMEM45B, TMEM47, TMEM67, TNFRSF21, TNFSF15, TNKS2, TNRC6A, TOX3, TP53INP1, TP53INP2, TP73, TPRG1L, TRAF3IP2, TRHDE, TRIB1, TRIP10, TRPS1, TSC1, TSC22D2, TSLP, TSPAN3, TTBK2, TUFT1, TWIST1, UBL3, UGT2B10, UHMK1, UNC5C, USP25, USP32, USP47, USP53, USP54, UTRN, VAMP3, VIL1, VPS33A, VRK3, WASHC4, WASL, WDFY1, WDFY3, WWP1, XRN1, YAP1, YIPF5, ZBBX, ZBED6, ZBTB20, ZBTB32, ZC2HC1A, ZFAND5, ZMAT3, ZNF385A, ZNF396, ZNF532, ZNF608, ZNF680, ZNF827, ZNF844, ZPLD1
